Paper: PMC6177465
Source: Rummagene, which extracts columns of genes from supplementary tables. Genes are given as human symbols even where the study used another organism, and not in the table's order.

Column: 41598_2018_33396_MOESM2_ESM.xlsx-supplementary_table_7-Unnamed_15
Caption: We next performed pathway enrichment analysis on the somatic mutations using Cytoscape (Supplementary Table **8**)  Supplementary tables
Genes (1027): WDR44, TULP3, ITIH5, SH3PXD2B, LRP10, OR4C15, CEP192, ZHX2, PHF21B, PPP2R5A, RB1, VIP, SLC35H1, PCDHGA9, PHLPP1, ASTN1, SDK2, GDF6, CYP2E1, TMEM132E, PAK5, BMPER, AKR1C2, COBL, KLHL10, KCNS3, OR4F15, XRN2, CYP2R1, FAM174B, CHSY3, RTKN, RCOR2, ADAMTS19, OR52D1, PTPRS, COL7A1, NDST3, LRFN4, GREB1, LSG1, CCDC38, APP, EDIL3, PPOX, ROBO3, DNASE2B, HSCB, MYO18B, ADAD2, METTL17, PCLO, AMPH, SLC35D3, NLRP5, HR, KCNV2, AHNAK, OR7A5, KALRN, FGFR3, MXRA8, GUCY1A2, LRFN5, CLEC12A, OR4C11, EEF2, GARIN3, FERMT1, NEK10, ZUP1, SPATC1L, AJM1, KLHDC3, MRGPRX3, CYP2J2, AHDC1, ARHGAP32, FREM2, MCTP2, NEK1, TLR1, FCGR2A, LRPPRC, RC3H1, CDK5RAP2, UBE2V1, HMX3, TAS2R14, HOOK2, DAB2IP, DPPA4, PTPRZ1, SLC13A3, SLC22A14, EIF4E, FZD10, TMEM230, FOXP2, DMRT3, OLFM4, POGLUT3, PCDH15, CTNNBL1, EXOC6, EBF1, FAT1, GRID1, VWA3A, FAM124B, MAP2, PTPRG, OR11A1, BCL11B, FSHR, SCLT1, RGL1, CELSR1, TNS3, CUL7, ATP13A3, ATP6V1A, HYCC2, DRC11, DACT2, SLIT3, KIF20A, CNGA2, ABCG2, COQ3, SHANK2, DOCK8, KLHL23, CCDC27, BZW1, GSTP1, C5orf46, ZNF827, PGAP1, OR2A2, DMRT2, RAD23A, CADPS, BMP1, WNK4, CES2, SYNE1, TSC22D1, SIGLEC1, SBF1, RPS29, OR5B3, ADCY10, CIT, LRRC43, DNM2, CYP3A4, PLOD1, CFAP299, OR9G4, MATN4, AQP8, OR4C16, ARID5B, DLX3, ADAMTS5, GPR149, COL14A1, GLYATL3, KLHL13, SPARC, OR4C46, SLC7A4, PAPPA2, SLC44A4, PATL1, TM7SF3, TACC2, MTA3, IL2, LRP1B, TNXB, BACH1, ST7, ACAP2, TNC, ARMC5, ABCC2, NTN1, MYH8, CDH13, ASTN2, CD83, DDX1, FREM3, CPA3, DLGAP3, AGRN, ADCY7, LMOD3, SPEG, SLC7A8, RABAC1, CTTNBP2, MGAT4A, FGF13, CEP350, CLDN2, SPATA31D3, ZFHX4, PTPRQ, FES, PRAMEF19, FAM110B, KRT72, SYN3, IGSF3, SCNN1B, OR2AK2, KCNA2, TWF2, LAMC1, IL23R, PRDM9, ZNF354C, GRIA1, ABHD16B, NIBAN1, KLF15, ZSCAN4, FBXL18, VPS13D, CLMN, PSAT1, SRGAP2B, CXXC4, MFHAS1, LYST, ACTN3, MAU2, COL6A1, CAPNS2, OR8K3, SLC38A12, ZFPM2, PDE7B, CD6, SMARCD3, FEM1B, CALHM5, HECW1, FRAS1, LGR5, SEMA4G, NRG3, CCDC83, NCOA7, SIRPA, MIS18BP1, ZFP90, CYP4A11, FFAR4, ATAD2, ECE1, CERS1, FAT4, CACNA2D3, TRPM6, PGLYRP4, RECK, FLG2, KPRP, EFCAB6, PLEKHG6, PPP1R14C, TNN, DNAJB4, OR52E6, MGA, ZNHIT6, CD226, OR52A5, ADAM12, FLNB, RCVRN, LYVE1, MTSS1, ENPP5, JAKMIP2, TCHH, SSBP2, RPTOR, ERP29, OR1N1, BCR, FAM216B, PRRX1, CDH11, AFAP1L1, ARHGAP44, TBC1D4, FAT3, PDGFD, PZP, USH2A, MYO1A, GALR1, PTH1R, IFIH1, FBXO27, LARP1, FBXO11, BPIFA1, WDR7, FBXO33, IFT74, YWHAQ, FRMPD1, SMAD7, OR8D1, LOXHD1, UGT8, KDR, TSC22D2, D2HGDH, PIKFYVE, PDZD2, ANKS6, SCG5, PPFIA3, MYH15, CYP26A1, ADH1A, RTL9, SAMHD1, PEG3, SLC6A3, PCDHGB2, RNPEPL1, PDE2A, TSGA10, KCNQ5, WDR72, CAVIN3, RAB11FIP5, CCDC63, FSTL5, HIPK2, SMURF1, MAB21L2, OR4B1, RIPOR3, TKTL2, OR4C3, GDNF, GCNT2, FCHSD1, MRPS21, SLC2A4, FRMPD4, SLC1A6, ZFC3H1, WARS2, DPP6, SSH2, RP1, OR5K4, PTK7, MTCL3, SARNP, DCAF5, CYP11B2, BRSK1, SESTD1, HELZ2, MAB21L4, RYK, GPS1, EPHB6, CLCA1, STEAP1B, GABBR2, OR14C36, DOCK1, AQR, TDRD6, LYZL1, POSTN, KDM6A, CCDC32, RFX7, OTUD7B, PTDSS2, CABYR, SPATA31A5, MLXIPL, LCLAT1, MKKS, ERBB4, LRRK2, OR5P2, AGAP1, DQX1, BRPF3, PAPPA, MMP2, SALL1, XIRP2, SEMA3A, CIDEA, MARCHF10, TLR4, WWC2, OR5M3, SLC44A2, CYP4F2, KAT2A, SNX4, LRRN1, SLC38A1, ZKSCAN1, LBX1, ANK3, REG3A, STXBP5L, EXOC4, VWA5B2, LRP2, LARP6, RBMS1, OR7E24, CES1, RNF148, CERKL, DCTN2, GIT2, DOCK4, TMEM64, OR10AG1, USP31, FCGR3B, TP53, KLHL30, LCOR, OR8H3, MCF2L, CATSPER1, COL5A3, NAIP, TTBK2, PKP3, DGKA, TBKBP1, C1orf216, SMG7, KCNQ1, HOXD9, DST, MYH7, BIRC6, LASP1, NGFR, CGNL1, INTS5, SULT2A1, GIPR, EGFL7, BBS7, TRPV3, DOCK2, OR5B21, TNRC6B, SDCBP, ZDHHC1, HDAC7, TRIM67, KSR2, FOXN3, GREM1, OAS1, OAS3, FASTKD5, ANGPTL8, HSPA1A, PPT2, ACVRL1, RAB4B, LTBP4, LRRC7, WNT2B, OR51E2, CACNA1C, MCM4, ALK, TENM3, OCA2, XRN1, APBB2, MIP, ZNF608, ESR2, TNFRSF11A, STX11, PHKG2, OR4A16, NPAS3, PIK3CA, DLK1, MAPK14, CLSTN2, SF3A3, CDKL2, PRKCA, MRC2, TMEM232, SLC60A2, EPYC, ASB18, NFIL3, CATSPER2, DPF2, ZBTB39, COL13A1, PCDH20, SLC16A7, ADAMTS10, TBCB, CAPN11, ZNF516, SCG2, ANKH, REEP5, VEPH1, SHROOM3, USP40, UGT2B4, IRAK4, HECTD4, MUC5B, SEPHS1, USP13, COPS7B, CYP2C8, DSG1, SELL, SPAG17, C1orf115, EIF4A3, COL24A1, IL11RA, DGKD, ANKS4B, KCNH5, RNF13, PSME4, DDX11, TSHZ3, LAS1L, ZDHHC18, NF1, DNAJB13, C1orf87, RSL1D1, MRPL58, E2F3, DIDO1, AGXT, GRIP1, OR8D2, LRRC72, KIAA0586, DENND5B, CORIN, FOLH1, NEUROD6, ADH7, HS6ST2, POLDIP3, UBQLN4, OR9I1, FAM53C, PGAM4, FMO4, SEMA4B, OVGP1, EPHA3, COL19A1, MRPL49, SRD5A3, SHLD2, GBP7, PLXDC1, STK36, ADAMTSL1, NACC1, SLC1A2, MMP1, IL22, LRCH2, C11orf87, VN1R4, HDGFL1, COL4A4, PPL, ZNF362, MAST4, SYCP3, SPECC1, RAP1GDS1, COIL, RUSC1, PIK3CD, ZNF398, PDE4A, SZT2, SH3RF2, FAM167B, MPEG1, PELO, KCNMA1, ATXN7L3, EHBP1, ARAP3, MORC2, OR8K1, LDLRAD3, PCDHB14, MYO7A, ZNF773, GML, ZBED3, HSPA12A, TOX, RYR3, ZHX3, TXNDC2, SLC12A1, RNF149, SPOCK1, ANKEF1, MARCHF7, INTS4, KDM2A, HOXA5, MCMDC2, RNF146, SBNO1, PPP6R2, CBLN1, TPH2, SLC4A4, EPRS1, EVC, FN1, FARP1, MEPE, METTL25, DUOXA2, SEZ6, CPZ, KLHL14, GRID2, CCT3, HFE, SMCHD1, FLT1, SUCLG1, GPR39, CUL9, KLB, CEP15, FMO1, TSKS, C1QL2, BTBD3, NBEA, NTN4, KIF2B, CDHR2, CHRM3, C8orf34, RYR2, BORCS8-MEF2B, ZFTA, NLRP4, CUTC, EPHA8, MAGEB5, SRSF9, ZNRF4, ST8SIA3, MYRFL, SSX5, ZKSCAN2, NOL4, CASTOR1, LAMA3, EHD3, SPTB, ATP8B1, SLC16A2, UNC13B, TLL1, RBM12, ARID4A, AP3M1, CASP8AP2, CMPK2, CTSL, ONECUT1, SMYD2, PTGER3, HMCN1, IL17A, HIVEP3, PTPRJ, APCDD1, FURIN, SEL1L2, GLI2, GIMAP5, ANKRD12, MMP19, HEG1, TMC8, NOTCH4, ACVR2A, DDX5, AVL9, ABCA9, PDK1, TXNDC12, CTNND1, HRNR, NLRP6, GALNT3, CSMD3, OR10A3, KIT, MAGIX, TRDN, CRYBA4, FMN1, ANO4, KCNMB1, LAMA2, MYRF, CELSR2, FAM135A, PIMREG, ACOT2, ANKRD17, NOC4L, JMJD1C, LIMD1, CACNA1A, BAZ2A, ZNF474, THADA, ACACB, SLC15A1, SELE, DRC4, GRIN2B, ATG2B, MARF1, MDN1, KIF24, UNC13D, SPHKAP, EFNA3, DGKE, TRAT1, SCN10A, SERPINA3, PCDHGA2, SEC23IP, SVEP1, TCF4, PPME1, ZBTB42, HAPLN3, LRP4, NAGLU, DNAJC28, SLC35E3, ACP5, MEP1A, DAGLA, IL33R, ACAN, COL6A6, AASS, SUSD5, VPS26A, NEK4, PPP1R26, SEMA3C, EIPR1, TTC3, DEFB106B, UROC1, MAPKBP1, SNAP47, RNF123, UGT1A8, FBN2, COG1, ROBO1, PARD3, USP17L5, ZNF703, ARHGEF7, RAG1, DMD, MAGI1, CBR4, PCDHAC2, KRT19, RNF220, SMPDL3A, OR2J2, SLC12A4, IMPDH2, ASB15, JPH3, PRSS1, DSC3, GAK, WDFY3, BRD1, PRICKLE1, HROB, ADCY6, WFIKKN2, KCNJ10, JPH2, KLHL4, RNF181, NECTIN2, KRTAP13-3, SLC31A2, CLNK, TMEM270, STAU2, CEP112, SLC8A3, COL6A5, FANCL, HRH3, HHIPL1, ATP9B, FAM171A1, SMTNL1, OR52N5, PPP1R15A, DCAF8, GRIN3A, PKHD1, EIF6, CBR1, BLTP1, SHOC2, PTPRK, TTN, LGSN, SH3TC1, ELAVL3, XKR4, FAM194C, CCDC18, GRIK2, ABCC6, ALS2, MLF2, TRIO, MROH2B, EEF1B2, MOGAT2, BRMS1L, KLK2, CPNE8, WDR13, MBD3L1, ACAD10, THSD7A, BPIFB4, GALNT17, IFT54, NOBOX, SIN3A, PALS1, RNF168, AGR3, ACTBL2, AARS2, AFG1L, SCIN, AP2B1, KCTD15, XYLT2, DDX3X, ITPR3, SLC9A1, NOS1AP, CERS2, DCLK3, BFSP2, HPCAL1, VAPB, SNRNP200, ALPK1, EZR, PSMB5, MYPN, CYP20A1, PSD2, LRRIQ4, GRIN3B, ANKRD7, PLA2G7, PTN, LATS1, GPR161, CDH9, NCBP2, MBTD1, KCP, PGLYRP3, NEB, RDH16, CD19, ADAMTS1, LRIG3, PCDHGA3, CCDC62, CHD9, MIPOL1, LAMA1, TSNAXIP1, APBB1IP, LRP1, UNC5D, TRIP11, GPANK1, ISL2, HCRTR2, SIL1, USP44, UTS2R, STK39, SOBP, MYRIP, ARHGAP42, LZTS1, DNAAF9, RTL1, TAB2, BMP10, SNX24, SYNM, PIK3C3, BRCA1, FLRT3, TIAM1, MUC4, MOXD1, TLE2, SPP1, TDRD1, SEMA5A, ANXA6, OR2D2, LAMB2, PCDH11Y, GARIN5B, SLC25A31, FSCB, CCDC88A, ZNF691, XPO6, POLE2, UBE4A, ADAM8, ZC3H18, DOCK6, LTBP1, HTR2C, SDC2, UBR4, LRATD1, TRAPPC9, JAK2, REPIN1, FGFR2, ADAMTS7, RADIL, OR14A2, SPAG1, ZYX, HIP1R, VWA8, RHBDF1, NAA20, ZFHX3, RTN1, PRSS48, PADI3, INTU, MAPK4, FTH1, GDF15, CER1, KIF27, TLL2, SVOP, IRF5, RPH3AL, MMS22L, NMUR2, WDR62, FBXW12, ING3, RNF169, OR10W1, EDAR, PLEKHA7
